Paper: PMC10042817
Source: Rummagene, which extracts columns of genes from supplementary tables. Genes are given as human symbols even where the study used another organism, and not in the table's order.

Column: 41598_2023_Article_32238.nxml--Immune_checkpoints
Caption: CD276, programmed cell death 1 (PDCD1), tumor necrosis factor receptor superfamily member (TNFRSF) 25, TNFRSF**4**  Correlation analysis between TEDC2 and markers of immune cells in GEPIA2 databaseRB cellCD79ACD8+ T cellCD8BTfhIL21Th1STAT4STAT1IFNGTNFTh2IL13STAT6STAT5ATh17IL17ATregSTAT5BCCR8TGFB1M1IRF5PTGS2M2VSIG4MS4A4ATAMCD68IL10MonocyteCD115NeutrophilCCR7CD11bNatural killer cellCD7KIR3DL1Dendritic cellCD141CD11cT cell exhaustionCTLA4LAG3CD276
Genes (6): CD276 LAG3 PDCD1 TNFRSF18 TNFRSF25 TNFRSF4

Column: 41598_2023_Article_32238.nxml--Cell_type
Genes (29): CCR7 CCR8 CD276 CD68 CD7 CD79A CD8B CSF1R CTLA4 IFNG IL10 IL13 IL17A IL21 IRF5 KIR3DL1 LAG3 MS4A4A PTGS2 STAT1 STAT4 STAT5A STAT5B STAT6 STIM1 TGFB1 THBD TNF VSIG4

Column: 41598_2023_32238_MOESM2_ESM.docx-0-Genes
Caption: used to explore the co-expression pattern of TEDC2 in LUAD. The results showed that **1**  Supplementary Tables
Genes (49): ASF1B AUNIP AURKB BIRC5 CCNF CDC20 CDC45 CDC6 CDCA3 CDCA5 CDCA8 CDT1 CENPA CENPM CHTF18 E2F1 EME1 ESPL1 EXO1 FEN1 FOXM1 GTSE1 HJURP HROB KIF18B KIF2C KIFC1 MCM10 MTFR2 MYBL2 NUF2 ORC1 ORC6 PKMYT1 PLK1 PSMC3IP RAD54L RECQL4 SPAG5 TACC3 TICRR TK1 TPX2 TRAIP TROAP TUBG1 UBE2S UBE2T ZWINT

Column: 41598_2023_32238_MOESM2_ESM.docx-1-Genes
Caption: used to explore the co-expression pattern of TEDC2 in LUAD. The results showed that **1**  Supplementary Tables
Genes (50): ABCA8 ADH1A ADH1B BTD C1QTNF7 C7 CAT CCNDBP1 CD300LG CD302 CD59 CERT1 CHD9 CREBL2 CREBRF CRY2 CTDSPL CTSO CX3CR1 CYBRD1 DPYSL2 FAT4 FBXL3 FCER1A FCHO2 FRY GRIA1 HNMT IL33 INMT ITM2B KAT2B MAMDC2 MGP MTMR10 NFIX PIK3R1 PJA2 RAI2 RBL2 ROBO2 SCN4B SCN7A SETDB2 SNX30 SPARCL1 SPATA18 TGFBR2 TLR5 UBL3
